Source: Rummagene, which extracts columns of genes from supplementary tables. Genes are given as human symbols even where the study used another organism, and not in the table's order.

Genes (32): CD151, ANPEP, IFITM1, RHCE, F11R, SPN, PTPRC, CD47, RHAG, LAMP1, LAMP2, TFRC, ITGB2, MME, CEACAM8, CD59, SLC44A1, CD9, CD53, ADAM10, LRP1, CD82, CD63, CD36, PTPRJ, ITGB3, PECAM1, SLC4A1, ITGB1, GP9, ITGA6, ITGA2B
Column: v1.xml-Table_2-CDnumber

Genes (37): SLC3A2, TFRC, GP9, ANPEP, CD59, GP1BB, LRP1, CD82, LAMP1, RHCE, PECAM1, CD151, PTPRJ, SLC44A1, ITGA2, ITGA6, ITGB1, ADAM10, ITGB3, CD9, LAMP2, CD53, SLC4A1, CD36, CD63, CEACAM8, RHAG, PTPRC, ITGA2B, ITGB2, CD47, F11R, IFITM1, ITGAM, GP1BA, MME, SPN
Column: v1.xml-Table_2-Gene_Name

Genes (11): IGLL5, DCD, KRT16, A2M, KRT17, JCHAIN, KRT6A, ALB, HP, FGA, KRT14
Column: v1.xml-Table_3-Gene_Name

Genes (24): YWHAB, GNB1, PKM, ACTB, ANXA11, ANXA6, ACTC1, ENO1, HSPA8, ARF1, HSP90AB1, GNAI3, RAB5A, YWHAE, HSP90AA1, YWHAG, PDCD6IP, RAB5C, RAP1B, CFL1, RAB5B, ACTG1, YWHAZ, PGK1
Column: v1.xml-Table_4-Gene_Name

Paper: PMC4558199
